Gene lists read by software from the paper's tables and supplementary files (Rummagene). Names were converted to human gene symbols, whatever the organism studied; row order is not kept.

Genes (8): COG6, COG7, COG4, COG2, COG5, COG8, COG1, COG3
Column: 1471-2148-10-212.nxml--Unnamed_0
Caption: A ω value higher than **1**  Log-likelihood values under the one-ratio and free-ratio models and likelihood ratio statistics (2Δℓ)COG1COG2COG3COG4COG5COG6COG7COG8

Paper: PMC2927914
